Paper: PMC7457930
Gene lists read by software from the paper's tables and supplementary files (Rummagene). Names were converted to human gene symbols, whatever the organism studied; row order is not kept.

Column: peerj-08-9812-s005.csv--Unnamed_0
Caption: Raw data of differently expressed genes  Click here for additional data file
Genes (1595): A1CF, AACS, AADAT, ABCB6, ABCC12, ABCC3, ABCF2, ABHD17A, ABRA, ABTB2, ACACB, ACADL, ACADSB, ACAT2, ACE, ACE2, ACLY, ACO1, ACOT1, ACP4, ACSL1, ACSM1, ACSS2, ACTA1, ACTL7A, ACTR1B, ACTRT1, ADAM17, ADAM30, ADAT3, ADGRG5, ADRA1D, AEBP1, AEN, AFG2A, AFMID, AGBL1, AGFG2, AGO4, AGPS, AGRP, AJUBA, AK4, AKAP14, AKIRIN2, AKR1B1, AKR7A2, ALDH1A1, ALDH1A3, ALDH9A1, ALDOC, ALG5, ALKBH8, ALOXE3, AMDHD1, AMH, AMHR2, AMZ1, ANAPC16, ANGPTL2, ANKLE1, ANKRD37, ANKRD40, ANKRD6, ANKRD9, ANKS1B, ANOS1, ANP32A, ANPEP, ANTXR1, ANXA10, ANXA4, ANXA5, AOC1, AOC3, AOX1, AP4S1, APAF1, APLP2, APOC3, APOL3, APOO, APPL1, AQP2, ARB2A, ARC, AREG, ARHGAP20, ARHGEF10, ARHGEF15, ARHGEF18, ARHGEF40, ARHGEF9, ARID4B, ARID5A, ARID5B, ARIH1, ARL11, ARL15, ARL5B, ARL6IP5, ARMC2, ARMCX1, ARMCX2, ARPC2, ARPC4, ARPC5L, AS3MT, ASAP1, ASB1, ASB17, ASB2, ASB8, ASH1L, ASH2L, ASL, ASPM, ATF3, ATG101, ATL3, ATMIN, ATP12A, ATP13A5, ATP1B1, ATP4A, ATP5IF1, ATP6AP1, ATP6AP2, ATP6V0A1, ATP6V1A, ATP6V1G3, ATP9A, AVL9, AVPI1, AWAT2, AXIN1, B2M, B3GALNT2, BACH2, BAIAP2, BAIAP2L1, BARX2, BATF3, BAZ1A, BBOF1, BBS12, BBS2, BCL10, BCL2, BCL2L15, BCR, BEND2, BICD1, BIN3, BLTP2, BMPR1B, BNIP2, BNIP3, BNIP3L, BRCC3, BSCL2, BTBD8, BTG2, BTN3A3, BTNL9, BUB3, BYSL, C10orf71, C11orf65, C12orf42, C12orf76, C16orf46, C17orf58, C18orf32, C1QL1, C1QL3, C1QTNF1, C1orf198, C1orf21, C1orf74, C1orf87, C20orf141, C21orf58, C21orf91, C2CD4A, C2CD4B, C2orf69, C3orf18, C3orf52, C8B, C8orf34, C8orf74, CACNG2, CALB2, CALHM6, CALR3, CAMK1G, CAMK2N1, CANT1, CANX, CAP1, CAPN5, CARD10, CARMIL3, CASP3, CASP5, CASP6, CAST, CASZ1, CAT, CAVIN1, CAVIN4, CBFA2T3, CBFB, CBX4, CCDC136, CCDC28A, CCDC60, CCDC89, CCDC91, CCDC92, CCDC93, CCL17, CCN1, CCND3, CCNG2, CCNL1, CCNT1, CCNY, CCNYL1, CCP110, CCR1, CD200R1, CD24, CD33, CD69, CD8B, CDC42EP1, CDC42SE1, CDC6, CDC7, CDK20, CDKL5, CDKN1B, CDKN2AIP, CDR2L, CDYL, CEBPD, CELA1, CELF5, CENPQ, CEP104, CEP164, CEP97, CETN2, CFAP20DC, CFAP36, CFC1, CFHR2, CFI, CFTR, CHAT, CHD2, CHD6, CHEK2, CHKB, CHRAC1, CHRDL2, CHRNA10, CHRNA2, CHST1, CHST15, CHST6, CHST7, CIART, CIB3, CIPC, CISD2, CKAP2, CKB, CLCN2, CLDN23, CLEC2B, CLIC1, CLIC5, CLIC6, CLSTN2, CMPK1, CNN2, CNOT8, CNTN6, CNTNAP1, COA5, COBL, COL4A5, COQ5, COX18, COX4I2, COX6A2, COX7B2, CP, CPA4, CPM, CPSF4, CPSF6, CPT2, CRAMP1, CRLF3, CRYBG1, CSMD1, CSRNP1, CSRNP2, CTAGE1, CTBP2, CTNNA3, CTNND1, CTRC, CWH43, CXCL2, CXCL8, CYB5B, CYB5D1, CYLD, CYP11A1, CYP11B2, CYP19A1, CYP20A1, CYP2B6, CYP4A11, CYP4F11, CYP4V2, CYP51A1, CYP8B1, CYREN, CYSRT1, DAAM2, DAND5, DAOA, DAP3, DAPK2, DBF4, DBN1, DBR1, DCAF11, DCAF16, DCAF5, DCD, DCLK2, DCT, DCTN2, DCUN1D3, DDAH2, DDI2, DDIT3, DDIT4, DDX20, DDX21, DDX31, DDX39B, DDX56, DECR1, DEFB106A, DEFB121, DEFB127, DENND1B, DEPTOR, DGAT2, DGCR8, DHRS11, DHX38, DIABLO, DIAPH1, DKK1, DKK4, DLGAP3, DLK2, DLST, DLX4, DMRTA1, DMTN, DNAH12, DNAH9, DNAI2, DNAJA1, DNAJB1, DNAJC1, DNAJC12, DNAJC25, DNAJC30, DNASE2, DNER, DPEP1, DPH1, DPP10, DPPA5, DPYSL4, DRC1, DRP2, DTL, DUOX2, DUS1L, DUS3L, DUSP1, DUSP10, DUSP2, DUSP5, DUSP6, DUT, DYNC1LI1, E2F4, E2F6, EBP, ECEL1, ECI2, EEA1, EEF1D, EEF2, EFCAB11, EFHD1, EFHD2, EGF, EGR1, EGR2, EGR3, EGR4, EHD4, EID3, EIF1AD, EIF2AK1, EIF3G, EIF4A3, EIF4E3, EIF5, ELAVL4, ELMOD3, ELOVL6, EMID1, ENDOU, ENO2, ENOSF1, ENPP3, ENPP5, EPB41L1, EPHB1, ERAP1, ERBB2, ERC2, ERCC2, ERI1, ERMP1, ERO1A, ERRFI1, ERVFRD-1, ETNK2, ETV1, ETV3, ETV3L, ETV4, EVC2, FAAH2, FAAP100, FADS1, FADS3, FAM162A, FAM163A, FAM167A, FAM181B, FAM209B, FAM222B, FAM47B, FAM9B, FANCI, FBN3, FBXL14, FBXL6, FBXL7, FBXO15, FBXO27, FBXO33, FBXO38, FBXO48, FBXW2, FBXW7, FCAMR, FCGR2C, FCRL1, FDFT1, FERMT1, FGD4, FGF11, FGF12, FGF7, FGFBP3, FGFRL1, FGG, FIBIN, FILIP1L, FKBP5, FKBP9, FLCN, FLII, FLVCR1, FMO2, FMOD, FNDC9, FOSB, FOSL1, FOXI2, FOXN4, FOXR1, FRA10AC1, FRG2, FRS2, FSCN1, FSTL5, FTMT, FTO, FUBP1, FUNDC1, FXYD6, FZD4, FZD7, GABARAPL2, GADD45A, GADD45G, GALM, GALNT1, GALNT15, GALNT18, GALNT7, GALP, GAS1, GAS6, GATA1, GATA4, GBP2, GDAP1L1, GDF9, GDPD2, GEM, GEMIN7, GEMIN8, GET1, GFI1, GGA2, GGH, GJA1, GJA3, GLA, GLCCI1, GLI2, GLOD4, GLP1R, GLRX, GLS, GLT8D1, GMEB1, GMNN, GMPR2, GNAT1, GNB5, GNE, GNG5, GPAM, GPATCH2, GPC1, GPIHBP1, GPR132, GPR158, GPR19, GPR39, GPR45, GPRASP3, GRK1, GRK5, GSK3B, GSN, GSPT1, GSPT2, GSTA1, GSTA2, GSTA4, GSTA5, GTF2A1L, GTF2H4, H2AC14, H2BC26, H4C6, HABP4, HADH, HAGH, HAND2, HARS2, HBEGF, HDAC7, HDGF, HDGFL1, HDHD2, HEYL, HGS, HHAT, HID1, HILPDA, HIP1R, HIVEP3, HK2, HMCN1, HMGCLL1, HMGCR, HMGCS1, HNRNPAB, HNRNPF, HNRNPL, HOXA11, HOXA6, HOXB9, HOXC8, HOXD3, HPS1, HPS6, HRNR, HS3ST3A1, HS3ST3B1, HSD17B6, HSD3B2, HSP90AA1, HSPA1B, HSPA8, HTATIP2, HTR3E, HYLS1, ICA1L, ID2, IDI1, IER2, IER3, IER5, IER5L, IFIH1, IFIT2, IFIT3, IFNA14, IFNA4, IFT70A, IGDCC4, IGF2BP2, IGIP, IGSF9B, IL11RA, IL12A, IL12RB2, IL16, IL36RN, IL4I1, IL6ST, ILDR2, IMMT, IMP3, IMPDH1, INCENP, ING1, ING4, INHBC, INKA2, INPP5F, INS-IGF2, INSIG2, INTS11, INTS12, INTS15, IPCEF1, IQCN, IRF6, ISCA1, ISOC1, ISX, ISYNA1, ITPKC, ITPRIP, JAM2, JUN, JUNB, JUND, KARS1, KAT7, KATNA1, KAZN, KCNA4, KCNAB3, KCND3, KCNIP1, KCNJ16, KCNJ3, KCTD13, KCTD15, KCTD9, KDM3A, KDM4D, KIF1B, KIF24, KIF2A, KIRREL1, KIRREL3, KISS1, KLF14, KLF2, KLF4, KLF6, KLHL18, KLHL2, KLHL3, KLHL35, KLK10, KNG1, KRT12, KRT17, KRT85, KRTAP10-11, KRTAP11-1, KRTAP21-2, KRTAP27-1, KRTAP5-11, KRTAP8-1, KYAT1, LACTB2, LAG3, LAMA4, LAMB4, LAMP2, LARP1B, LAYN, LCE1A, LCE2B, LCE2D, LCN6, LDAF1, LETM1, LETM2, LGALS12, LGR6, LHCGR, LHFPL5, LIG3, LIMCH1, LIMD1, LIMK1, LIN7A, LIPG, LMBRD1, LMNA, LMNB2, LMNTD2, LMOD1, LNPK, LPIN1, LRFN4, LRIG2, LRMDA, LRP8, LRRC26, LRRC42, LRRC43, LRRC55, LRRC8C, LRRN3, LSM14B, LSMEM1, LYAR, LYRM9, LYZ, LYZL2, LZTS3, M1AP, MACC1, MAF, MAGI1, MALL, MAMSTR, MAN1A1, MANSC1, MAP2K3, MAP3K14, MAP3K19, MAP4, MAPK12, MAPK13, MAPK15, MAPKAP1, MAPKAPK2, MAZ, MBL2, MCL1, MCMBP, MCTP1, MDGA2, MDK, MDM2, ME1, MED21, MED26, MED9, MEGF10, MEGF9, MEIG1, MEP1A, METTL15, MFRP, MFSD8, MGARP, MGRN1, MGST1, MICAL1, MICALL1, MICALL2, MICU3, MIDN, MIOX, MISP, MKKS, MKS1, MLLT1, MMP24, MNDA, MON1B, MPDZ, MPHOSPH6, MPI, MPLKIP, MPPE1, MPRIP, MRAP, MRPL17, MRPL18, MRPS9, MS4A12, MSI2, MSL3, MSMO1, MSR1, MST1R, MT3, MTMR6, MTRES1, MTRFR, MTSS1, MTX2, MUCL3, MUSK, MUSTN1, MVD, MVP, MXI1, MYADM, MYD88, MYH10, MYL12A, MYLK4, MYO1C, MYOCD, MYOD1, MYOM2, MZB1, MZT2B, NAA35, NAAA, NACC2, NAF1, NALCN, NAPEPLD, NARS1, NAT2, NAV2, NAV3, NBPF9, NCAPD2, NCBP3, NCEH1, NCS1, NDN, NDRG1, NDRG4, NDUFB4, NDUFC2, NECAB1, NECAB2, NECTIN2, NEO1, NEU2, NEUROD6, NEUROG1, NEUROG3, NFAT5, NFIB, NHLRC3, NIF3L1, NIM1K, NIPAL2, NIPSNAP1, NKX2-1, NLK, NLRC4, NLRP7, NMU, NNAT, NODAL, NOLC1, NOP2, NOP53, NOTCH2, NPAS1, NPC2, NPRL2, NR2C2, NR3C1, NR4A1, NR4A2, NR4A3, NRAS, NRG3, NRXN3, NSDHL, NSG2, NTAN1, NTNG2, NTRK3, NUAK2, NUDT15, NUDT17, NUDT8, NUFIP2, NUP93, NXPH4, OARD1, OCEL1, ODAD3, ODAM, ODC1, ODF4, OGFRL1, OLFML2B, OOSP2, OPN1SW, OPN4, OR10G3, OR10T2, OR1L8, OR2F1, OR2L2, OR2M3, OR2M4, OR2V2, OR2W1, OR4E2, OR4N2, OR4N5, OR51M1, OR51T1, OR52A1, OR52D1, OR52E8, OR52H1, OR52W1, OR5A2, OR5B2, OR5H14, OR5K2, OR6A2, OR6F1, OR6K3, OR6X1, OR8G5, ORAI3, OSBP, OSBPL2, OSBPL6, OSCAR, OTP, OTUD7A, P4HA1, P4HA2, PA2G4, PABIR1, PABPN1, PACC1, PACS2, PAK1, PALLD, PAPOLG, PARN, PARS2, PARVA, PAX9, PCCA, PCDH8, PCDHA11, PCDHB10, PCDHB4, PCED1B, PCF11, PCGF5, PCNA, PCNT, PCSK4, PCSK9, PCYOX1, PCYOX1L, PDCD6, PDE10A, PDE1A, PDE4B, PDE4C, PDE4D, PDE5A, PDK3, PDLIM4, PDXP, PDZRN3, PELO, PEX7, PFKFB4, PFKM, PGAM4, PGAP4, PGBDF, PGK1, PGK2, PGLYRP2, PGRMC1, PGRMC2, PHACTR2, PHC3, PHF2, PHF23, PHF3, PHKA1, PHLDA1, PHYH, PIEZO1, PIGH, PIGM, PIGV, PIK3C3, PIK3R5, PIM1, PIM3, PIP4K2A, PIP4K2C, PISD, PITHD1, PKIA, PLA2G12A, PLA2G4F, PLA2R1, PLAAT5, PLAGL2, PLCE1, PLD1, PLD2, PLEKHA4, PLOD1, PLOD2, PLSCR2, PLSCR4, PLXNB1, PMFBP1, PNCK, PNKP, PNMA5, PNMT, PNPLA4, PNPO, POLR3F, POM121L12, POSTN, PPARGC1B, PPCS, PPFIA4, PPIB, PPP1R10, PPP1R15A, PPP1R21, PPP1R27, PPP1R3C, PPP1R3D, PPP2R3A, PPP2R5A, PPP2R5D, PPRC1, PRCC, PRDM14, PRDM9, PRDX2, PRELP, PRIM2, PRKAA2, PRKAR2B, PRKCZ, PRLH, PRMT6, PRPF40B, PRR20A, PRRC1, PRXL2A, PSAT1, PSMB9, PSMD11, PSORS1C1, PSPH, PSRC1, PTBP1, PTBP3, PTGS2, PTMS, PTOV1, PTPN1, PTPN14, PTPN20, PTPRF, PTPRG, PUM3, PUS1, QPRT, RAB11FIP5, RAB33B, RAB6A, RABGEF1, RAG2, RALY, RAMAC, RAMP1, RANGRF, RAPGEF3, RARA, RARRES1, RASA2, RASAL2, RASGRP1, RASL11A, RASL11B, RASSF7, RBFOX2, RBKS, RBM22, RBM28, RBM38, RBM47, RBMS1, RBMX, RBMXL3, RBPMS, RCE1, RDH10, RDH11, REEP1, REEP3, RELB, RGL1, RGL2, RGMA, RHBDL3, RHNO1, RHOT2, RHPN1, RIBC2, RIC8A, RIDA, RIMKLB, RIMS1, RIOK1, RMI1, RNASE1, RNASE12, RNASEL, RNASET2, RNF113B, RNF114, RNF122, RNF133, RNF148, RNF17, RNF170, RNF20, RNF208, RNF39, RNF7, ROBO1, RPA4, RPS4Y2, RRP12, RRS1, RSPO4, RTP5, RUNDC1, S1PR4, SACM1L, SAMD14, SANBR, SAP30, SAPCD2, SARDH, SATL1, SC5D, SCD, SCG5, SCGN, SCHIP1, SCP2D1, SCRT2, SEC14L1, SEC23A, SEC24A, SELENOO, SEMA3G, SEMA6B, SEMA6D, SENP6, SENP8, SERPINA10, SERPINB7, SERPINE1, SERTAD1, SERTAD3, SESN1, SETX, SFRP5, SFTPB, SFTPC, SGCD, SGCZ, SGK1, SGSH, SH2D3C, SH3GLB1, SH3RF2, SH3YL1, SHFL, SIK1, SIK2, SIK3, SIPA1L3, SIRAL1, SIRPA, SIRPB1, SIRPG, SLA, SLC12A3, SLC16A13, SLC16A2, SLC17A2, SLC1A5, SLC22A11, SLC22A24, SLC22A7, SLC22A8, SLC24A2, SLC25A25, SLC25A29, SLC25A47, SLC26A11, SLC2A1, SLC2A12, SLC2A5, SLC2A6, SLC30A6, SLC30A8, SLC34A2, SLC35A5, SLC35D2, SLC38A1, SLC38A6, SLC39A12, SLC41A1, SLC4A11, SLC50A1, SLC51A, SLC6A3, SLC71A1, SLC7A10, SLC7A6, SLC7A6OS, SMAD5, SMAP2, SMARCA2, SMARCC1, SMARCD2, SMC2, SMOC1, SMYD3, SNAPC2, SNCA, SNRNP200, SNRNP40, SNRNP48, SNRPE, SNRPN, SNTB2, SNTG2, SNX21, SNX24, SNX32, SOCS3, SORBS1, SOWAHC, SOX2, SOX7, SP110, SP6, SPACA4, SPACDR, SPAG17, SPAG4, SPATA12, SPATA31D1, SPATS2L, SPDEF, SPHK1, SPMAP2, SPMIP4, SPOCK3, SPOPL, SPRR2B, SPRY4, SPRYD7, SPSB4, SPTBN2, SPTBN5, SPTSSA, SQLE, SRARP, SRC, SRD5A1, SRF, SRFBP1, SRGN, SRPX2, SRRM3, SRSF5, SSX3, ST6GAL2, ST6GALNAC6, ST8SIA1, ST8SIA2, ST8SIA5, STAR, STARD3, STARD4, STAT4, STC1, STC2, STEAP1, STH, STING1, STK25, STK40, STX12, STXBP5, STYK1, SULT1A2, SUMF1, SUN3, SVIL, SYNGAP1, TAB3, TAF1, TAF8, TAF9B, TALDO1, TAMALIN, TAPT1, TAS2R5, TASL, TBC1D22B, TBC1D9, TCEA3, TCEAL2, TCIRG1, TDP2, TDRD10, TDRD5, TEAD2, TEAD4, TECPR2, TEKT4, TENT5A, TEX10, TFE3, TFEB, TGM2, TGM4, THAP10, THOC6, TIFA, TIMM21, TIMM44, TIMP4, TIPARP, TIPE2, TLL1, TLR3, TLR4, TLR8, TM2D1, TM6SF1, TM7SF2, TMCO6, TMEFF2, TMEM102, TMEM106B, TMEM128, TMEM132D, TMEM140, TMEM154, TMEM167A, TMEM182, TMEM215, TMEM231, TMEM248, TMEM254, TMEM255A, TMEM37, TMEM45A, TMEM60, TMEM63C, TMEM68, TMEM71, TMEM79, TMEM97, TMSB4X, TMT1A, TNFRSF9, TNPO1, TNRC6A, TNXB, TOB2, TOGARAM1, TOPBP1, TOX4, TP53AIP1, TP53I11, TPI1, TPM2, TPM4, TPPP3, TPRG1L, TPSG1, TRA2A, TRAF4, TRAF7, TRAPPC14, TREH, TREML1, TRIB1, TRIM15, TRIM2, TRIM27, TRIM4, TRIM45, TRIM47, TRIM58, TRIOBP, TRIP10, TRMT1, TRPC6, TSC22D2, TSC22D3, TSNAX, TSPAN12, TSPAN15, TSPAN31, TSPAN8, TSPYL4, TSSK3, TTC21B, TTC39B, TTC7A, TTC7B, TTPAL, TTR, TUBA8, TUT7, TYR, TYRO3, UBAC2, UBALD1, UBE2K, UBL4A, UBR1, UBTF, UBXN11, UBXN2A, UBXN8, UCK2, UGGT2, UGT2A3, UGT2B17, UGT3A1, UMODL1, UNC5D, USP31, USP42, USP9Y, UST, UTP14A, UTP4, VAMP4, VASN, VASP, VEGFA, VKORC1, VLDLR, VPS37A, VSNL1, VSTM2L, VWA7, VWF, WDCP, WDFY3, WDR45, WDR46, WDR54, WDR64, WDR70, WDR77, WDR88, WEE1, WIPI1, WNT10B, WNT11, WNT3A, WRN, WSB2, WTIP, XCR1, XIRP1, XK, XPA, XPNPEP2, XXYLT1, YEATS2, YWHAH, ZBTB17, ZBTB18, ZBTB3, ZC3H10, ZC3H12A, ZC4H2, ZCWPW2, ZDHHC18, ZFP1, ZFP3, ZFP36, ZFP36L2, ZFP41, ZFP42, ZFP82, ZFYVE1, ZFYVE21, ZKSCAN4, ZNF101, ZNF132, ZNF14, ZNF143, ZNF16, ZNF175, ZNF181, ZNF2, ZNF23, ZNF319, ZNF34, ZNF345, ZNF358, ZNF395, ZNF398, ZNF419, ZNF561, ZNF597, ZNF606, ZNF622, ZNF639, ZNF658, ZNF664, ZNF667, ZNF680, ZNF704, ZNF708, ZNF718, ZNF773, ZNF792, ZNF829, ZNHIT3, ZSCAN10, ZSCAN12, ZSCAN32, ZSWIM3, ZYX
